Paper: PMC4326797
Gene lists read by software from the paper's tables and supplementary files (Rummagene). Names were converted to human gene symbols, whatever the organism studied; row order is not kept.

Column: jm501603h_si_001.xlsx-Holo_pdb_entrries-Kinase
Caption: jm501603h_si_001.xlsx
Genes (30): SRC, NEK2, CSF1R, PTK2, ROCK1, EPHA3, MET, CDK8, BRAF, KIT, CDK16, SYK, PRKAA2, ALK, JAK2, DDR1, TEK, RIPK1, LCK, AURKA, NTRK3, PTK2B, NTRK2, INSR, ABL2, RIPK2, IGF1R, STK10, EPHA7, ABL1

Column: jm501603h_si_001.xlsx-Apo_pdb_enties-Kinase
Caption: jm501603h_si_001.xlsx
Genes (9): MKNK1, ROR2, MARK3, CDK6, MARK1, KIT, CSF1R, AKT2, FLT3

Column: jm501603h_si_006.xlsx-Mean_remaining_activity-Kinase_activity_profiling_data_Each_data_point_represents_the_mean_of_two_replicates
Caption: jm501603h_si_006.xlsx
Genes (191): MAP3K3, CAMK4, NEK4, SRPK2, JAK3, FGFR4, MAP2K6, FER, RPS6KA1, DCLK2, MAP2K2, TYK2, KSR2, EPHA3, NEK5, BRSK2, BMPR2, NEK7, MAPKAPK2, ULK2, TNK2, AKT3, NIM1K, CLK2, MAPK8, PAK6, WEE1, PIM1, NEK6, MAP3K21, PASK, MAPKAPK3, MAPK3, PAK4, GRK7, NLK, CAMKK2, STK26, GRK4, LATS2, FGFR1, DYRK2, MAP3K2, GRK5, CSK, EPHB1, ROCK1, PAK2, MAP2K4, SGK1, RPS6KA2, LCK, AKT1, DAPK2, EPHA7, EPHA5, NTRK2, LIMK1, TAOK1, GRK2, AXL, SIK1, CSNK1G2, TXK, JAK1, LRRK2, WNK3, IRAK4, VRK1, INSR, MAPK9, MAP2K7, RAF1, CDC42BPG, FGFR3, NEK1, DYRK1B, TTBK2, PAK3, DDR1, PRKX, PAK1, NTRK1, NEK2, RPS6KA3, EPHA2, CHEK2, MARK4, LIMK2, TNIK, PEAK1, IGF1R, EPHA6, TEC, TLK1, RPS6KA6, MARK3, DDR2, DMPK, NEK11, TESK1, SGK2, BRSK1, WNK1, RIPK2, CSF1R, STK16, PTK2B, TTBK1, SYK, NEK3, JAK2, DCLK1, EPHA8, MYLK3, EPHA1, LATS1, EPHA4, EPHB3, FGR, MAP3K1, MKNK1, HIPK4, TLK2, FLT3, MAP2K1, PIM3, RIPK3, SRPK1, MUSK, ULK1, EPHB2, FYN, ZAP70, ARAF, CLK1, NEK9, ALK, RET, WNK2, LYN, PIM2, CLK4, CHEK1, VRK2, HIPK2, PLK3, BLK, BTK, MAPK10, TNK1, HIPK3, CLK3, SRMS, STK33, STK11, ROCK2, PAK5, PLK2, ULK3, HCK, GRK3, AKT2, DYRK3, CAMKK1, ITK, ABL1, DYRK4, FGFR2, IRAK1, PLK1, TSSK2, MAP3K6, GRK6, PTK6, GRK1, EPHB4, HIPK1, SIK2, DAPK1, MARK1, TGFBR2, SIK3, DSTYK, NTRK3, BRAF, MELK, MAP2K3, MKNK2, TBK1, EGFR

Column: jm501603h_si_005.xlsx-352_Wild-type_Protein_kinases-RBC_Name
Caption: jm501603h_si_005.xlsx
Genes (189): DCLK2, ULK3, NTRK2, TEC, CLK2, MAP2K2, RPS6KA2, MKNK1, MAP2K6, SRMS, EPHA8, WNK3, HIPK1, NIM1K, PTK2B, PAK4, HIPK4, BMPR2, CAMK4, JAK2, AKT3, MAP3K3, MAP2K7, MUSK, EPHB1, SGK2, MAP3K1, DYRK3, RPS6KA1, ROCK2, STK16, LATS1, EPHA7, LRRK2, RPS6KA3, TNK1, EPHA5, GRK3, HIPK2, PAK3, GRK5, CSK, SGK1, PAK2, RAF1, STK26, MYLK3, TLK1, ABL1, LYN, RIPK2, ROCK1, PLK2, EPHB2, PIM2, EPHA2, STK11, PASK, TTBK2, NEK6, DSTYK, TESK1, NEK2, STK33, MARK3, AXL, LCK, TGFBR2, NEK3, CSNK1G2, ITK, TAOK2, PRKX, AKT1, TLK2, HIPK3, MAP2K1, LATS2, BTK, MAP3K6, DAPK2, NEK1, DYRK4, MAP3K2, PTK6, KSR2, SIK2, CHEK1, RIPK3, FGFR4, DCLK1, PAK6, JAK1, FYN, PEAK1, NEK9, NEK4, NTRK1, TNK2, JAK3, ULK1, FER, WNK1, AKT2, CLK3, TAOK1, PAK5, VRK1, DAPK1, EPHB3, IGF1R, TYK2, SRPK2, VRK2, TSSK2, MAPK9, EGFR, FLT3, GRK2, LIMK1, NEK11, EPHA3, CAMKK1, CSF1R, WNK2, PIM1, EPHA4, BLK, CLK4, LIMK2, DYRK1B, MAP3K21, RPS6KA6, MAPKAPK3, MAP2K4, MAPK10, NEK5, RET, FGFR3, GRK4, IRAK4, BRSK1, SIK3, IRAK1, INSR, PIM3, NTRK3, DYRK2, SYK, ZAP70, MAPKAPK2, DDR2, MKNK2, TXK, GRK7, CLK1, CHEK2, GRK6, PLK3, BRSK2, MYO3B, EPHA1, NEK7, NLK, DMPK, MARK4, PLK1, ALK, BRAF, TNIK, EPHA6, CAMKK2, MAPK8, TBK1, PAK1, EPHB4, GRK1, ARAF, FGFR1, FGR, HCK, MARK1, SIK1, ULK2, MELK, FGFR2, WEE1, SRPK1, DDR1

Column: jm501603h_si_005.xlsx-352_Wild-type_Protein_kinases-HUGO_symbol
Caption: jm501603h_si_005.xlsx
Genes (296): GRK4, FES, TEK, ULK3, EPHA3, SIK3, TAOK3, FLT1, ITK, STK17A, VRK2, PRKCD, GRK6, YES1, DYRK1B, HIPK3, SRPK1, PKN1, CHEK1, AKT3, PAK3, CLK2, PIM3, RIPK2, NTRK1, LIMK2, MERTK, OXSR1, MAP3K12, DCLK1, ULK1, MAPK8, GRK7, DDR2, MAPK11, MAPK15, STK26, EPHA7, PASK, PDGFRB, RIPK3, LRRK2, EPHB4, ROCK1, CAMK1, PNCK, CAMKK1, DMPK, ABL2, TGFBR2, BMPR1B, STK24, TNK2, MAP3K3, RPS6KA5, CHEK2, EPHA2, PRKD3, WNK1, NEK6, SGK1, ROS1, MAPKAPK5, EPHA6, MAP3K5, BTK, CSF1R, MET, AURKA, FGFR4, NLK, MAPKAPK2, PRKACG, MAPK3, NEK1, INSR, ACVR1B, TBK1, MAP4K3, FLT4, PKN2, NEK3, CSNK2A2, CAMK2G, AXL, DYRK3, DSTYK, MAP4K1, MARK3, MAP4K2, DYRK2, TGFBR1, BRAF, TEC, VRK1, NEK2, PRKCI, NTRK2, PHKG1, AKT1, EPHB1, SIK2, IRAK4, LTK, HCK, PIM2, LATS2, TAOK1, SGK2, CDC42BPG, KSR2, PAK6, GRK2, HIPK1, TSSK6, STK3, PRKCE, MAP3K6, PIM1, MINK1, MAP3K8, BMPR2, IGF1R, JAK3, STK38, TXK, LYN, PLK2, LCK, EGFR, PRKX, DAPK3, MELK, PLK4, GRK5, IKBKB, SRMS, PAK2, LIMK1, GSK3B, TLK2, BRSK1, EPHA8, MAP2K2, TYRO3, PTK2B, EPHA4, WNK3, ACVR1, PLK3, MKNK2, MYO3B, RPS6KA4, MARK4, CHUK, GSK3A, MARK1, JAK2, WEE1, LATS1, MAPK7, PKN3, NUAK1, ULK2, NUAK2, NEK5, CAMK1G, HASPIN, NTRK3, AKT2, ERBB2, FGFR1, PAK5, SYK, TAOK2, MATK, EPHB3, SLK, CAMK2A, FGFR3, PLK1, DCLK2, MAP3K10, CAMKK2, TNIK, MAP4K4, ABL1, SIK1, TTBK2, CAMK2D, FRK, MUSK, PRKACB, STK16, PTK6, MAPK10, NIM1K, SRC, ZAP70, HIPK2, CAMK2B, MST1R, PRKCH, PRKCG, MAP2K7, CSK, PRKCB, MAPK9, ERBB4, TSSK2, MAP2K6, PRKD2, AURKB, ROCK2, GRK1, STK33, WNK2, MKNK1, CAMK4, IRAK1, MAP2K4, MYLK, CLK4, MAP3K11, TNK1, MAP3K20, STK4, RAF1, MARK2, MYLK2, PHKG2, PEAK1, MAP3K2, TLK1, CAMK1D, FYN, SRPK2, FGFR2, BMX, DDR1, PRKD1, TSSK3, TYK2, BRSK2, PTK2, MAPK1, STK25, TESK1, SRPK3, RPS6KB1, MAPKAPK3, MAP2K1, DAPK2, ARAF, STK32C, DAPK1, CIT, CLK3, NEK11, FLT3, PDGFRA, STK32B, BMPR1A, ACVRL1, PDPK1, MAPK13, PAK1, FER, PRKG2, MAP4K5, CILK1, PAK4, FGR, MAPK12, EPHB2, ALK, EPHA5, BLK, STK10, PBK, AURKC, PRKG1, IKBKE, STK39, RET, KDR, CLK1, EPHA1, MYLK3, GRK3, MAP3K9, INSRR, KIT, MAPK14, MAP3K1, SGK3
